Gene lists read by software from the paper's tables and supplementary files (Rummagene). Names were converted to human gene symbols, whatever the organism studied; row order is not kept.

Genes (6): TLR2, TLR8, TLR9, TLR3, TLR7, TLR4
Column: viruses-10-00155.nxml--TLRs
Caption: These results suggest that TLR signaling interacts with EV71 infection (see Figure 4 and **Table 1**)  EV71 infection-associated toll-like receptors (TLRs). Abbreviations employed: monocyte-derived macrophages (MDMs), peripheral blood mononuclear cells (PBMCs), DCs, plasmacytoid dendritic cells (pDCs)TLR?TLR2TLR3TLR4TLR7TLR8TLR9

Paper: PMC5923449
